Gene lists read by software from the paper's tables and supplementary files (Rummagene). Names were converted to human gene symbols, whatever the organism studied; row order is not kept.

Genes (5): CD9, CD63, GFAP, CHAT, GAPDH
Column: 10529_2021_3198_MOESM1_ESM.docx-0-Antibody
Caption: Supplementary file1 (DOCX 97 kb)

Paper: PMC8854309
